Paper: PMC12187095
Source: Rummagene, which extracts columns of genes from supplementary tables. Genes are given as human symbols even where the study used another organism, and not in the table's order.

Column: jcb_202409103_tables4.xlsx-Sheet1-Protein
Genes (59): CKB PGK1 IMPDH1 MXI1 P4HA1 NAPEPLD KDM5C PFKFB4 EGLN1 KIT SORL1 PLOD2 WDR54 PHYH CA9 TMPRSS4 SLC6A8 KDM5B NUDT18 ALDOA ALDOC GYS1 GRHL3 BNIP3L SCD TDP2 HIF1A LGALS8 DENND4C NFIL3 CIAO3 LPIN3 HMGCR PPP1R3G KDM4C KDM4B NARF DUX1 AK4 KDM4A SLC38A2 GBE1 ZNF841 NOTCH3 MRPS7 SMG7 ZNF292 SLC11A2 DENND4A TCAF2 ACOX1 PRODH PDK1 CHD3 MKNK2 ARG2 PPARG STYK1 IREB2

Column: jcb_202409103_tables5.xlsx-Cluster-B-AK4
Genes (21): EGLN1 APOD PDCD4 PDK1 KDM4B P4HA1 LDHA CA9 KIT SORL1 IREB2 ANKZF1 NARF DLL3 CKB HMGCS2 PHYH GBE1 KDM5B MXI1 PFKFB4

Column: jcb_202409103_tables5.xlsx-Cluster-C-BNIP3L
Genes (29): GDPD3 DPYS SLC2A3 SEMA4B LRP1 UPK2 HID1 ITGB6 PLIN2 PLOD2 MYO1D PFKP P4HA2 ITIH3 TCAF2 GPRC5A ZNF841 CORO2A SLC16A3 NDRG1 PIK3AP1 TGFA KDM3A KDM5C QSOX1 COL17A1 ENO2 ITGA5 PPP1R3G

Column: jcb_202409103_tables5.xlsx-Cluster-D-AEN
Genes (5): HMGCR BET1 ERAL1 NSA2 AFG2B

Column: jcb_202409103_tables5.xlsx-Group_E-ABHD12
Genes (391): SELENOS ITGA5 GAPVD1 SEC22B AGR2 SACK1E GCLC RXRB SEC14L2 VDAC2 MAP3K2 MAPK3 DNAJB11 EHD2 MAFG ERBB3 MYZAP HSPA6 TNFAIP2 ELOVL1 IGSF3 STBD1 MEF2D HSPA1L ITGB5 KRT20 SLC25A24 ERMP1 ST3GAL4 TSKU PLCD1 UPK2 FTL JUP TBC1D10A TAP1 DNAJB2 EXOC1 UBXN6 ARHGAP29 APOL2 UGDH IL1R2 QSOX1 AKR1A1 SLK H1-10 SMAD3 PLXNB2 LDLR ITPKC LY6G6C RALGPS2 FGD4 TNS1 FBRS KDM3A PMVK DOCK6 NDRG1 ASAP2 CXorf38 ABT1 OSBPL2 PRSS8 KHNYN ANXA11 DENND3 CAPG FAM3C ZFP36L1 CRYBG2 KRT19 DIP2B EPHA2 MAPK6 RASSF5 MAFK CRAT ITIH1 HNRNPR TNFAIP3 MCCC1 ABTB2 STARD10 NPNT OAT ARID3A GDF15 ANXA1 TBC1D9B CTNND1 EPCAM TIMP2 SUN2 RMDN3 AKAP10 CYP4F3 MAP4K3 SACK1G MEAK7 PPL CREB3 EFNB2 CAPN5 RUSF1 ENO2 CCDC120 HELZ2 COQ10B CAMK2D PDIA6 PLAU OSGIN1 HELZ GSS RAB5B PLCXD1 RNF10 TXNIP IMPA1 KIAA1586 SERPINB9 RABAC1 FHIP2A EPS8L1 SERPINE2 GALNT7 SLC27A1 ATG16L1 PHF1 GOT1 BMP7 CDCP1 ITIH2 ARHGEF18 SEC31A STN1 DPP7 ZMIZ1 SAMD4B CTSA TMPRSS2 NDEL1 PC ACSL1 WDR1 NECTIN4 SMIM24 LAMA3 LRRC8A TMEM245 F11R NDUFB4 TCP11L2 SYNE3 MVD ABTB1 SAT1 KRT80 XRN1 AJUBA PTPRF ABHD2 ECE1 SEC23B AMPD2 N4BP3 ITPRID2 AFG3L2 PADI1 SEC23IP DLG3 LYPD3 HLA-E QPRT CLP1 PITRM1 FUT8 CPEB2 KLK10 DLGAP4 MAGED2 ATAT1 CANX NGEF SEC24A SDC4 PLEC ESYT2 CMPK1 UBA1 DUSP3 PLOD3 HSD17B8 SEMA4B IRF9 CUX1 GPAT3 MFGE8 ERLEC1 SLC12A4 CYP3A5 RIOK3 LAMC2 BIRC2 TIAL1 ABHD4 RDH14 SRPRA GPRC5A NPC1 CBR1 TGM2 DST KRT8 NEDD9 WDR24 ARPC1A CNNM4 ADCY6 ALDH6A1 FLNC FLII EIF2AK3 ADI1 SLC2A1 DGKA GUK1 SEC61B RALA FERMT2 THBS1 MAT1A CSTB HECA SAT2 SEC62 MPZL3 CORO1C SEC24C AFMID L1CAM SREBF2 FAM234B ACAA2 TMCC1 B4GALT1 LARGE1 PARD6B KLC3 PLEKHA1 NMRK1 SDSL TBC1D23 ARG2 PIGB PLEKHH3 CYP51A1 GMPPA FAM114A1 TXNRD1 CLIC5 ITGAV TFAP2C WDR18 S100A16 LRRC1 TRIM16 STX5 TINAGL1 LRATD2 FA2H GSR SEC24D CYP2S1 PPIP5K2 BCL3 ISG20 PTK2B ALDH7A1 BCAR3 LSM6 PNPLA6 UAP1L1 SLC25A12 SCFD1 PDXP OAF PRKCD RASSF3 STRN ALAD OSTF1 PLEKHM1 NT5E ATG101 HSPA13 UBR5 ADAP1 FADS2 GAN BLVRB IDH3G ATAD3B AGRN SLC11A2 CLSTN1 TULP3 FTH1 TNS3 OGDH SUCO FAM110C TM9SF1 TMEM59 RAB11B NUDT4 USP5 MMP14 C1GALT1 ASB1 LMAN1 EHD1 HLA-A ALDH3B1 TRIM4 TACSTD2 CCDC51 FBXL20 BNIP3L SEC61G OSBP2 HLA-C PRPF40A FAM120C SFXN3 BHLHA15 AP1M1 ITGB6 GLUD1 FXR2 INAVA RAPGEFL1 AHCYL1 NNT ERO1A KRT18 ARID3B ESYT1 GYS1 GTPBP6 CAPN15 ALPI PDIA5 AGPAT2 PELO GPC1 MAPRE3 TTC9 LAMB3 TAPBP DNAJC3 LPGAT1 PGM3 HSP90B1 SFXN1 RAB11FIP4 EFNB1 PRAG1 DDOST NFKB2 SNX30 MED13 EZR HES1 TMED4 COPG1 DCAF11 SEMA5A ACBD3 TP53I3 COL6A1 DHPS TMEM43 VILL MGAT1 POFUT2 MCEE NSF ALS2CL
